Paper: PMC7646741 (part 3 of 5)
Source: Rummagene, which extracts columns of genes from supplementary tables. Genes are given as human symbols even where the study used another organism, and not in the table's order.

Column: NIHMS1639299-supplement-2.xlsx-3-SignificantBioPathways-Unnamed_136
Caption: groups based on 5-year overall survival (the full list of DEGs is presented in **appendix 2**)
Genes (12): CLDN20, RNF111, TGFB1, HAS3, FOXN1, LILRB3, CD44, PARP1, EED, H3C3, NKD2, ELF5

Column: NIHMS1639299-supplement-2.xlsx-3-SignificantBioPathways-Unnamed_137
Caption: groups based on 5-year overall survival (the full list of DEGs is presented in **appendix 2**)
Genes (12): TGFB2, H3C4, ROR2, FOXP1, CD47, NLGN1, HPN, LILRB4, CLDN22, EFNA1, ENPP1, PARP10

Column: NIHMS1639299-supplement-2.xlsx-3-SignificantBioPathways-Unnamed_138
Caption: groups based on 5-year overall survival (the full list of DEGs is presented in **appendix 2**)
Genes (12): CLDN23, RPS27A, HPSE2, CD58, EGR1, H3C6, PBLD, DMTN, FOXP3, LRRC17, NOP58, TGFB3

Column: NIHMS1639299-supplement-2.xlsx-3-SignificantBioPathways-Unnamed_139
Caption: groups based on 5-year overall survival (the full list of DEGs is presented in **appendix 2**)
Genes (12): HSD17B12, TMCO6, RUNX2, CLDN3, CD6, NUP107, EHMT1, FUT7, H3C7, LTF, PDE2A, EPHA4

Column: NIHMS1639299-supplement-2.xlsx-3-SignificantBioPathways-Unnamed_140
Caption: groups based on 5-year overall survival (the full list of DEGs is presented in **appendix 2**)
Genes (12): CNEP1R1, EHMT2, NUP133, HSP90AB1, PIK3R1, H3C8, LYN, RYR2, EPHA7, CLDN4, FYN, CD63

Column: NIHMS1639299-supplement-2.xlsx-3-SignificantBioPathways-Unnamed_141
Caption: groups based on 5-year overall survival (the full list of DEGs is presented in **appendix 2**)
Genes (12): CLDN5, HSPG2, SCX, EID1, PIK3R2, FZD5, CD7, MAFB, H3C10, EPHB2, NUP155, TNF

Column: NIHMS1639299-supplement-2.xlsx-3-SignificantBioPathways-Unnamed_142
Caption: groups based on 5-year overall survival (the full list of DEGs is presented in **appendix 2**)
Genes (12): CLDN6, CD72, FZD7, ERBB2, PIN1, TNPO1, SKI, NUP188, MITF, HTRA1, H3C11, ELANE

Column: NIHMS1639299-supplement-2.xlsx-3-SignificantBioPathways-Unnamed_143
Caption: groups based on 5-year overall survival (the full list of DEGs is presented in **appendix 2**)
Genes (12): TNPO2, NUP205, H3C12, ERBB4, IBSP, PINX1, CLDN7, ELK4, CD74, SKIL, FZD8, KMT2E

Column: NIHMS1639299-supplement-2.xlsx-3-SignificantBioPathways-Unnamed_144
Caption: groups based on 5-year overall survival (the full list of DEGs is presented in **appendix 2**)
Genes (12): CD80, MMP14, FZD9, HK2, SLC33A1, NUP214, EREG, CLDN8, PKD1, ELP2, ICAM1, TNPO3

Column: NIHMS1639299-supplement-2.xlsx-3-SignificantBioPathways-Unnamed_145
Caption: groups based on 5-year overall survival (the full list of DEGs is presented in **appendix 2**)
Genes (12): CD81, PKD2, EZH2, TOB1, HMGB1, EN1, MTOR, GAPT, ICAM2, CLDN9, SLC39A5, NUP35

Column: NIHMS1639299-supplement-2.xlsx-3-SignificantBioPathways-Unnamed_146
Caption: groups based on 5-year overall survival (the full list of DEGs is presented in **appendix 2**)
Genes (12): GATA2, TOPORS, ICAM3, PKIA, CD84, ENG, F2, HPR, CLEC4D, SMAD1, NUP50, MYB

Column: NIHMS1639299-supplement-2.xlsx-3-SignificantBioPathways-Unnamed_147
Caption: groups based on 5-year overall survival (the full list of DEGs is presented in **appendix 2**)
Genes (12): ENO1, NUP54, GATA3, ICAM4, TOR1A, CLEC4E, PKIG, HSF2BP, CD86, SMAD2, MYC, RFLNA

Column: NIHMS1639299-supplement-2.xlsx-3-SignificantBioPathways-Unnamed_148
Caption: groups based on 5-year overall survival (the full list of DEGs is presented in **appendix 2**)
Genes (12): CLEC4M, SMAD3, GLI3, ICAM5, HSP90AA1, PLK1, TOR1AIP1, CD8A, RFLNB, EOMES, NUP62, NCKAP1L

Column: NIHMS1639299-supplement-2.xlsx-3-SignificantBioPathways-Unnamed_149
Caption: groups based on 5-year overall survival (the full list of DEGs is presented in **appendix 2**)
Genes (12): HSPA8, NDFIP1, EP300, GPR183, SMAD4, TLCD3B, NUP62CL, CLEC7A, ILK, CD8B, TOR1AIP2, POU5F1

Column: NIHMS1639299-supplement-2.xlsx-3-SignificantBioPathways-Unnamed_150
Caption: groups based on 5-year overall survival (the full list of DEGs is presented in **appendix 2**)
Genes (12): CLIC1, PPM1A, CD9, ADGRG3, ITGA1, NF1, IFI16, NUP85, SMAD5, EPC1, FBLN1, TPR

Column: NIHMS1639299-supplement-2.xlsx-3-SignificantBioPathways-Unnamed_151
Caption: groups based on 5-year overall survival (the full list of DEGs is presented in **appendix 2**)
Genes (12): PPM1B, NUP88, CLSTN1, HAVCR2, FBXO7, SMAD6, NFAM1, TRPS1, EPO, IPPK, CD93, ITGA10

Column: NIHMS1639299-supplement-2.xlsx-3-SignificantBioPathways-Unnamed_152
Caption: groups based on 5-year overall survival (the full list of DEGs is presented in **appendix 2**)
Genes (12): NUP93, TSC2, HDAC4, IRGM, PPP3CA, NFKBID, CLSTN2, ERF, ITGA11, CD96, FEZF2, SMAD7

Column: NIHMS1639299-supplement-2.xlsx-3-SignificantBioPathways-Unnamed_153
Caption: groups based on 5-year overall survival (the full list of DEGs is presented in **appendix 2**)
Genes (11): ITGA2, FGF10, SMAD9, TXNIP, HDAC5, NKAP, ESR1, IST1, NUP98, CLSTN3, PPP3CB

Column: NIHMS1639299-supplement-2.xlsx-3-SignificantBioPathways-Unnamed_154
Caption: groups based on 5-year overall survival (the full list of DEGs is presented in **appendix 2**)
Genes (12): PPP3R1, CD99, BLOC1S4, WRAP53, NLRP3, ESR2, HDAC9, NUP58, ITGB4, SMURF1, FGF13, ITGA2B

Column: NIHMS1639299-supplement-2.xlsx-3-SignificantBioPathways-Unnamed_155
Caption: groups based on 5-year overall survival (the full list of DEGs is presented in **appendix 2**)
Genes (12): ESRRA, NUTF2, XPO1, PRDX1, NME1, CD99L2, HELLS, SMURF2, ITPKC, CNTN4, ITGA3, FGF23

Column: NIHMS1639299-supplement-2.xlsx-3-SignificantBioPathways-Unnamed_156
Caption: groups based on 5-year overall survival (the full list of DEGs is presented in **appendix 2**)
Genes (12): ESX1, PRKCD, FGFR1, ITGA4, COL13A1, NRARP, CDC42, KCNK3, HHEX, OPRD1, ZBTB16, SPTBN1

Column: NIHMS1639299-supplement-2.xlsx-3-SignificantBioPathways-Unnamed_157
Caption: groups based on 5-year overall survival (the full list of DEGs is presented in **appendix 2**)
Genes (12): OPTN, FKBP4, SRC, ZFYVE9, COL14A1, OGT, HLA-E, ITGA5, KCNQ1, CDH1, PRKCQ, ETS2

Column: NIHMS1639299-supplement-2.xlsx-3-SignificantBioPathways-Unnamed_158
Caption: groups based on 5-year overall survival (the full list of DEGs is presented in **appendix 2**)
Genes (11): PSMD10, STUB1, RUBCN, COL19A1, ITGA6, HMGB1, ETV3, PCID2, CDH10, FOXA1, OR1D2

Column: NIHMS1639299-supplement-2.xlsx-3-SignificantBioPathways-Unnamed_159
Caption: groups based on 5-year overall survival (the full list of DEGs is presented in **appendix 2**)
Genes (11): HPRT1, SUB1, FOXA2, ELAPOR1, ETV3L, PTGS2, PF4, COL8A2, OS9, ITGA7, CDH11

Column: NIHMS1639299-supplement-2.xlsx-3-SignificantBioPathways-Unnamed_160
Caption: groups based on 5-year overall survival (the full list of DEGs is presented in **appendix 2**)
Genes (11): HSH2D, PGLYRP1, CDH12, TBXT, FOXC1, ETV6, PACS1, PTPN5, KRCC1, ITGA8, CREBBP

Column: NIHMS1639299-supplement-2.xlsx-3-SignificantBioPathways-Unnamed_161
Caption: groups based on 5-year overall survival (the full list of DEGs is presented in **appendix 2**)
Genes (11): CRISP2, CDH13, KRT15, TAB1, ITGA9, ETV7, FOXC2, PYDC2, PGLYRP2, PACS2, HSPD1

Column: NIHMS1639299-supplement-2.xlsx-3-SignificantBioPathways-Unnamed_162
Caption: groups based on 5-year overall survival (the full list of DEGs is presented in **appendix 2**)
Genes (11): CDH15, ITGAD, PGLYRP3, RAB23, TGFB1, PALM, KRT73, EZH2, CRNN, HYAL2, FOXE3

Column: NIHMS1639299-supplement-2.xlsx-3-SignificantBioPathways-Unnamed_163
Caption: groups based on 5-year overall survival (the full list of DEGs is presented in **appendix 2**)
Genes (11): PAM16, ITGAE, CDH16, ICAM1, CRTAM, RASSF5, EZR, LAMP1, PIK3R1, FOXJ1, TGFB1I1

Column: NIHMS1639299-supplement-2.xlsx-3-SignificantBioPathways-Unnamed_164
Caption: groups based on 5-year overall survival (the full list of DEGs is presented in **appendix 2**)
Genes (11): FOXO1, ICOSLG, TGFB2, FASLG, RBCK1, PAN3, ITGAL, PIK3R6, CSRP1, LAMP2, CDH17

Column: NIHMS1639299-supplement-2.xlsx-3-SignificantBioPathways-Unnamed_165
Caption: groups based on 5-year overall survival (the full list of DEGs is presented in **appendix 2**)
Genes (11): PNP, CSTA, TGFB3, ID2, FOXO4, PARD3, LAMTOR1, ITGAM, RBPMS, CDH18, FERD3L

Column: NIHMS1639299-supplement-2.xlsx-3-SignificantBioPathways-Unnamed_166
Caption: groups based on 5-year overall survival (the full list of DEGs is presented in **appendix 2**)
Genes (11): PPARGC1B, RGS19, CTNNA1, IFNA1, FOXP3, CDH19, PDE2A, LAMTOR2, ITGAV, FEZF1, TGFBR1

Column: NIHMS1639299-supplement-2.xlsx-3-SignificantBioPathways-Unnamed_167
Caption: groups based on 5-year overall survival (the full list of DEGs is presented in **appendix 2**)
Genes (11): CTNNA2, ITGAX, PPP2R3C, PDIA3, RGS20, TGFBR2, IFNA10, LAMTOR3, FRZB, FEZF2, CDH2

Column: NIHMS1639299-supplement-2.xlsx-3-SignificantBioPathways-Unnamed_168
Caption: groups based on 5-year overall survival (the full list of DEGs is presented in **appendix 2**)
Genes (11): FGF9, ITGB1, PEX1, CTNNA3, PRDM1, TGFBR3, RHOA, CDH20, LARP1B, IFNA13, FSTL3

Column: NIHMS1639299-supplement-2.xlsx-3-SignificantBioPathways-Unnamed_169
Caption: groups based on 5-year overall survival (the full list of DEGs is presented in **appendix 2**)
Genes (11): FGFR1, LENG9, PEX10, CDH22, FSTL4, TGFBRAP1, SEMA5A, CTNNB1, PRDM16, ITGB2, IFNA14

Column: NIHMS1639299-supplement-2.xlsx-3-SignificantBioPathways-Unnamed_170
Caption: groups based on 5-year overall survival (the full list of DEGs is presented in **appendix 2**)
Genes (11): CTNND1, SFRP2, LGALS8, FUZ, PRELID1, ITGB3, TGIF2, FGFR2, PEX12, IFNA16, CDH23

Column: NIHMS1639299-supplement-2.xlsx-3-SignificantBioPathways-Unnamed_171
Caption: groups based on 5-year overall survival (the full list of DEGs is presented in **appendix 2**)
Genes (11): FZD7, SFRP5, LIX1, PRKCA, IFNA17, CDH24, ITGB4, CTNND2, TMEM100, FHL2, PEX13

Column: NIHMS1639299-supplement-2.xlsx-3-SignificantBioPathways-Unnamed_172
Caption: groups based on 5-year overall survival (the full list of DEGs is presented in **appendix 2**)
Genes (11): TOB1, ITGB5, PEX14, CDH26, GABPA, SHH, FLCN, PRKCZ, IFNA2, LIX1L, CTPS1

Column: NIHMS1639299-supplement-2.xlsx-3-SignificantBioPathways-Unnamed_173
Caption: groups based on 5-year overall survival (the full list of DEGs is presented in **appendix 2**)
Genes (11): GAK, IFNA21, TWSG1, FNIP1, CDH3, PEX16, SIN3A, CXADR, PTPN2, LMCD1, ITGB6

Column: NIHMS1639299-supplement-2.xlsx-3-SignificantBioPathways-Unnamed_174
Caption: groups based on 5-year overall survival (the full list of DEGs is presented in **appendix 2**)
Genes (11): LRRK2, SIRT1, PTPN6, ITGB7, GAL, CDH4, CYFIP2, IFNA4, FNIP2, PEX19, UBA52

Column: NIHMS1639299-supplement-2.xlsx-3-SignificantBioPathways-Unnamed_175
Caption: groups based on 5-year overall survival (the full list of DEGs is presented in **appendix 2**)
Genes (11): FOSB, IFNA5, PEX2, UBB, LRSAM1, RAG1, CDH5, SLC9A1, CYP1B1, ITGB8, GAS2L1

Column: NIHMS1639299-supplement-2.xlsx-3-SignificantBioPathways-Unnamed_176
Caption: groups based on 5-year overall survival (the full list of DEGs is presented in **appendix 2**)
Genes (11): IFNA6, RARA, JAM2, NHERF1, CYP26B1, UBC, FOXA1, CDH6, PEX26, LSM4, GATA2

Column: NIHMS1639299-supplement-2.xlsx-3-SignificantBioPathways-Unnamed_177
Caption: groups based on 5-year overall survival (the full list of DEGs is presented in **appendix 2**)
Genes (11): PEX3, CCN1, FOXA2, CDH7, MAP1A, UBE2D1, IFNA7, JAM3, GATA3, SMAD3, RASGRP1

Column: NIHMS1639299-supplement-2.xlsx-3-SignificantBioPathways-Unnamed_178
Caption: groups based on 5-year overall survival (the full list of DEGs is presented in **appendix 2**)
Genes (11): KAZALD1, MAP1LC3A, SMAD4, DAB1, UBE2D3, RASSF2, CDH8, IFNA8, FOXC2, PEX5, GBP1

Column: NIHMS1639299-supplement-2.xlsx-3-SignificantBioPathways-Unnamed_179
Caption: groups based on 5-year overall survival (the full list of DEGs is presented in **appendix 2**)
Genes (11): SMO, PEX5L, CDH9, UBE2M, DCHS1, MAP1LC3B, GDF10, KDR, IFNAR1, RB1, FOXD3

Column: NIHMS1639299-supplement-2.xlsx-3-SignificantBioPathways-Unnamed_180
Caption: groups based on 5-year overall survival (the full list of DEGs is presented in **appendix 2**)
Genes (11): IFNB1, DCHS2, CDHR1, MAP1LC3B2, USP15, RC3H1, GDF11, KIF9, PEX6, FOXE1, SNAI2

Column: NIHMS1639299-supplement-2.xlsx-3-SignificantBioPathways-Unnamed_181
Caption: groups based on 5-year overall survival (the full list of DEGs is presented in **appendix 2**)
Genes (11): MAP1LC3C, DDOST, FOXF1, USP9X, GDF3, IFNE, RIPK1, PEX7, KLK2, SPHK1, CDHR2

Column: NIHMS1639299-supplement-2.xlsx-3-SignificantBioPathways-Unnamed_182
Caption: groups based on 5-year overall survival (the full list of DEGs is presented in **appendix 2**)
Genes (11): PHB2, KLK7, GDF5, MAP1S, IFNG, USP9Y, FOXH1, DLG1, RIPK2, SPPL3, CDHR3

Column: NIHMS1639299-supplement-2.xlsx-3-SignificantBioPathways-Unnamed_183
Caption: groups based on 5-year overall survival (the full list of DEGs is presented in **appendix 2**)
Genes (11): CARMIL2, GDI1, KLKB1, FOXJ1, DLG5, CDHR4, VIM, SRI, MAP2K1, PIK3R1, IFNK

Column: NIHMS1639299-supplement-2.xlsx-3-SignificantBioPathways-Unnamed_184
Caption: groups based on 5-year overall survival (the full list of DEGs is presented in **appendix 2**)
Genes (11): DLL4, RNF41, STK11, PIK3R4, GFAP, CDHR5, FOXL2, LAMA1, MAP3K12, IFNW1, WFIKKN2

Column: NIHMS1639299-supplement-2.xlsx-3-SignificantBioPathways-Unnamed_185
Caption: groups based on 5-year overall survival (the full list of DEGs is presented in **appendix 2**)
Genes (11): LAMA2, IGBP1, CDK5, SUFU, GFI1, FOXM1, WNT1, PIP5K1A, MARK2, RUNX1, DNAJA3

Column: NIHMS1639299-supplement-2.xlsx-3-SignificantBioPathways-Unnamed_186
Caption: groups based on 5-year overall survival (the full list of DEGs is presented in **appendix 2**)
Genes (11): CDK5R1, SULF2, MBD5, LAMA3, PML, GLI2, SART1, IKZF1, DNAJB6, ZCCHC12, FOXO1

Column: NIHMS1639299-supplement-2.xlsx-3-SignificantBioPathways-Unnamed_187
Caption: groups based on 5-year overall survival (the full list of DEGs is presented in **appendix 2**)
Genes (11): SASH3, IKZF3, CDK6, DOCK2, MDH1, GLI3, FOXO3, ZCCHC18, TBC1D10C, LAMA4, PMPCA

Column: NIHMS1639299-supplement-2.xlsx-3-SignificantBioPathways-Unnamed_188
Caption: groups based on 5-year overall survival (the full list of DEGs is presented in **appendix 2**)
Genes (11): IL10, GNRH1, DOCK8, FOXP2, POLA2, ZFYVE16, LAMA5, SFRP1, TCP1, CDON, MEX3C

Column: NIHMS1639299-supplement-2.xlsx-3-SignificantBioPathways-Unnamed_189
Caption: groups based on 5-year overall survival (the full list of DEGs is presented in **appendix 2**)
Genes (11): GORASP1, LAMB1, SHH, CDSN, MFN1, FOXP3, DPP4, IL11, ZFYVE9, PPP1R10, TERT

Column: NIHMS1639299-supplement-2.xlsx-3-SignificantBioPathways-Unnamed_190
Caption: groups based on 5-year overall survival (the full list of DEGs is presented in **appendix 2**)
Genes (11): DSC1, ZNF8, CEACAM1, SIGLEC15, PPP3CA, IL12B, TGFB1, FRK, LAMB2, MFN2, GPER1

Column: NIHMS1639299-supplement-2.xlsx-3-SignificantBioPathways-Unnamed_191
Caption: groups based on 5-year overall survival (the full list of DEGs is presented in **appendix 2**)
Genes (11): GPR171, ZYX, CEACAM5, DSC2, MLST8, FST, TGFB2, LAMB3, PRICKLE1, SLC46A2, IL13

Column: NIHMS1639299-supplement-2.xlsx-3-SignificantBioPathways-Unnamed_192
Caption: groups based on 5-year overall survival (the full list of DEGs is presented in **appendix 2**)
Genes (10): IL15, MRPS10, SLC9B2, FZD8, GPR173, DSC3, CEBPB, LAMC1, TGFB3, PRKCI

Column: NIHMS1639299-supplement-2.xlsx-3-SignificantBioPathways-Unnamed_193
Caption: groups based on 5-year overall survival (the full list of DEGs is presented in **appendix 2**)
Genes (10): IL18, TGFBR1, PRKG2, CEL, DSCAM, SOCS5, LAMC2, GABPA, GPR37L1, MRPS2

Column: NIHMS1639299-supplement-2.xlsx-3-SignificantBioPathways-Unnamed_194
Caption: groups based on 5-year overall survival (the full list of DEGs is presented in **appendix 2**)
Genes (10): GPR55, PTCH1, DSCAML1, MSTN, THRA, LAMC3, SOD1, IL18R1, CELSR1, GATA1

Column: NIHMS1639299-supplement-2.xlsx-3-SignificantBioPathways-Unnamed_195
Caption: groups based on 5-year overall survival (the full list of DEGs is presented in **appendix 2**)
Genes (10): IL2, LCP1, MTERF3, ADGRG1, DSG1, CELSR2, GATA2, SOS1, TLR2, PTTG1IP

Column: NIHMS1639299-supplement-2.xlsx-3-SignificantBioPathways-Unnamed_196
Caption: groups based on 5-year overall survival (the full list of DEGs is presented in **appendix 2**)
Genes (10): DSG2, MTMR14, TLR3, CELSR3, GATA3, RAB27A, IL21R, GPR68, SOX13, LOX

Column: NIHMS1639299-supplement-2.xlsx-3-SignificantBioPathways-Unnamed_197
Caption: groups based on 5-year overall survival (the full list of DEGs is presented in **appendix 2**)
Genes (10): DSG3, ADGRV1, RAB33B, GATA6, CEP41, MTMR3, SPINK5, TLR4, LOXL1, IL23A

Column: NIHMS1639299-supplement-2.xlsx-3-SignificantBioPathways-Unnamed_198
Caption: groups based on 5-year overall survival (the full list of DEGs is presented in **appendix 2**)
Genes (10): GREM1, MTOR, LOXL2, TLR7, CERCAM, DSG4, GATAD2A, STAT5B, RAB3IP, IL2RB

Column: NIHMS1639299-supplement-2.xlsx-3-SignificantBioPathways-Unnamed_199
Caption: groups based on 5-year overall survival (the full list of DEGs is presented in **appendix 2**)
Genes (10): TLR9, DSP, GATAD2B, RAB6A, LTBP2, SYK, GRHL2, MTSS1, IL4, CFDP1

Column: NIHMS1639299-supplement-2.xlsx-3-SignificantBioPathways-Unnamed_200
Caption: groups based on 5-year overall survival (the full list of DEGs is presented in **appendix 2**)
Genes (10): GFI1, STIMATE, IL6, MYH11, RAB7A, TAL1, LUM, CGREF1, GSK3A, EBI3

Column: NIHMS1639299-supplement-2.xlsx-3-SignificantBioPathways-Unnamed_201
Caption: groups based on 5-year overall survival (the full list of DEGs is presented in **appendix 2**)
Genes (10): STING1, MYLK, RAB8B, GFI1B, EGFR, GSK3B, CHD7, IL7, MADCAM1, TESC

Column: NIHMS1639299-supplement-2.xlsx-3-SignificantBioPathways-Unnamed_202
Caption: groups based on 5-year overall survival (the full list of DEGs is presented in **appendix 2**)
Genes (10): CHL1, TNF, MYOM1, GLI2, IL7R, H1-8, EGR1, TFE3, MATN1, RABGEF1

Column: NIHMS1639299-supplement-2.xlsx-3-SignificantBioPathways-Unnamed_203
Caption: groups based on 5-year overall survival (the full list of DEGs is presented in **appendix 2**)
Genes (10): TGFB1, CXCL8, NBR1, HAND2, RAE1, EIF2AK4, GLI3, CHST10, MATN3, TNFSF14

Column: NIHMS1639299-supplement-2.xlsx-3-SignificantBioPathways-Unnamed_204
Caption: groups based on 5-year overall survival (the full list of DEGs is presented in **appendix 2**)
Genes (10): RAN, TGFBR2, ELF4, CHST4, HDAC1, IMPDH1, GLIS1, NDUFB9, MATN4, TONSL

Column: NIHMS1639299-supplement-2.xlsx-3-SignificantBioPathways-Unnamed_205
Caption: groups based on 5-year overall survival (the full list of DEGs is presented in **appendix 2**)
Genes (10): RANBP1, TPR, HDAC2, CIB1, ELMO2, GLIS2, TJP2, IMPDH2, NEFM, MFAP2

Column: NIHMS1639299-supplement-2.xlsx-3-SignificantBioPathways-Unnamed_206
Caption: groups based on 5-year overall survival (the full list of DEGs is presented in **appendix 2**)
Genes (10): TRIM28, MFAP4, EOMES, CLCA2, HDAC3, NHLRC1, RANBP17, INS, GLIS3, TLR3

Column: NIHMS1639299-supplement-2.xlsx-3-SignificantBioPathways-Unnamed_207
Caption: groups based on 5-year overall survival (the full list of DEGs is presented in **appendix 2**)
Genes (10): TLR4, RANBP2, IRF1, NME2, GPS2, CLDN1, MFAP5, HDAC4, EPCAM, TRIM29

Column: NIHMS1639299-supplement-2.xlsx-3-SignificantBioPathways-Unnamed_208
Caption: groups based on 5-year overall survival (the full list of DEGs is presented in **appendix 2**)
Genes (10): ESAM, IRF4, GSC, RANBP6, MMP1, DCSTAMP, NPC1, TRIM40, HDAC5, CLDN10

Column: NIHMS1639299-supplement-2.xlsx-3-SignificantBioPathways-Unnamed_209
Caption: groups based on 5-year overall survival (the full list of DEGs is presented in **appendix 2**)
Genes (10): CLDN11, MMP10, EZR, RASSF9, TRIM8, HDAC7, GZF1, TMEM176A, NR2C2, ITFG2

Column: NIHMS1639299-supplement-2.xlsx-3-SignificantBioPathways-Unnamed_210
Caption: groups based on 5-year overall survival (the full list of DEGs is presented in **appendix 2**)
Genes (10): CLDN12, MMP11, TMEM176B, MACROH2A1, NRBF2, F2RL1, HES1, ITGA4, RBM22, TRIP6

Column: NIHMS1639299-supplement-2.xlsx-3-SignificantBioPathways-Unnamed_211
Caption: groups based on 5-year overall survival (the full list of DEGs is presented in **appendix 2**)
Genes (10): MACROH2A2, NTHL1, ITGAL, TMEM178A, TXN, RERE, MMP12, HES5, FADD, CLDN14

Column: NIHMS1639299-supplement-2.xlsx-3-SignificantBioPathways-Unnamed_212
Caption: groups based on 5-year overall survival (the full list of DEGs is presented in **appendix 2**)
Genes (10): TMEM64, UBR5, HEY2, FAS, ITGB1, RGPD1, CLDN15, HAMP, NUP93, MMP13

Column: NIHMS1639299-supplement-2.xlsx-3-SignificantBioPathways-Unnamed_213
Caption: groups based on 5-year overall survival (the full list of DEGs is presented in **appendix 2**)
Genes (10): OBSCN, MMP14, RGPD2, TNF, HAND1, ITGB2, FAT1, CLDN16, WNT3A, H4C1

Column: NIHMS1639299-supplement-2.xlsx-3-SignificantBioPathways-Unnamed_214
Caption: groups based on 5-year overall survival (the full list of DEGs is presented in **appendix 2**)
Genes (10): HBZ, H4C2, FAT2, CLDN17, WWTR1, ITK, RGPD3, OPTN, TNFSF11, MMP15

Column: NIHMS1639299-supplement-2.xlsx-3-SignificantBioPathways-Unnamed_215
Caption: groups based on 5-year overall survival (the full list of DEGs is presented in **appendix 2**)
Genes (10): FAT3, TNFSF18, MMP16, XBP1, CLDN18, H4C3, ITPKB, RGPD4, P2RX5, HCFC1

Column: NIHMS1639299-supplement-2.xlsx-3-SignificantBioPathways-Unnamed_216
Caption: groups based on 5-year overall survival (the full list of DEGs is presented in **appendix 2**)
Genes (10): FAT4, TNFSF4, CLDN19, JAG2, H4C4, ZC3H12A, HCFC2, PACS2, RGPD5, MMP19

Column: NIHMS1639299-supplement-2.xlsx-3-SignificantBioPathways-Unnamed_217
Caption: groups based on 5-year overall survival (the full list of DEGs is presented in **appendix 2**)
Genes (10): FBLIM1, PRKN, MMP2, JAK3, RGPD6, HCLS1, H4C5, CLDN2, ZIC1, TNFSF9

Column: NIHMS1639299-supplement-2.xlsx-3-SignificantBioPathways-Unnamed_218
Caption: groups based on 5-year overall survival (the full list of DEGs is presented in **appendix 2**)
Genes (10): H4C6, FCER1G, RGPD8, PARK7, ZPR1, CLDN20, TOB2, JMJD6, HDAC1, MMP20

Column: NIHMS1639299-supplement-2.xlsx-3-SignificantBioPathways-Unnamed_219
Caption: groups based on 5-year overall survival (the full list of DEGs is presented in **appendix 2**)
Genes (10): TRAF6, PDK1, H4C8, RHOD, MMP3, FER, JUN, CLDN22, ZNF268, HDAC10

Column: NIHMS1639299-supplement-2.xlsx-3-SignificantBioPathways-Unnamed_220
Caption: groups based on 5-year overall survival (the full list of DEGs is presented in **appendix 2**)
Genes (9): TRIB1, KIF13B, PDK4, CLDN23, RPAIN, MMP7, FERMT3, HDAC2, H4C9

Column: NIHMS1639299-supplement-2.xlsx-3-SignificantBioPathways-Unnamed_221
Caption: groups based on 5-year overall survival (the full list of DEGs is presented in **appendix 2**)
Genes (9): HDAC3, CLDN3, TYROBP, RPL10, FGA, MMP8, PEX13, H4C11, KIR3DS1

Column: NIHMS1639299-supplement-2.xlsx-3-SignificantBioPathways-Unnamed_222
Caption: groups based on 5-year overall survival (the full list of DEGs is presented in **appendix 2**)
Genes (9): PEX3, HDAC4, RPL10A, MMP9, H4C12, CLDN4, UBASH3B, FGB, KIT

Column: NIHMS1639299-supplement-2.xlsx-3-SignificantBioPathways-Unnamed_223
Caption: groups based on 5-year overall survival (the full list of DEGs is presented in **appendix 2**)
Genes (9): HDAC5, KLF6, H4C13, VNN1, PFKP, FGFRL1, MPV17, RPL11, CLDN5
